Paper: PMC6872977
Gene lists read by software from the paper's tables and supplementary files (Rummagene). Names were converted to human gene symbols, whatever the organism studied; row order is not kept.

Column: WJBC-10-44.nxml--Gene
Caption: PAI-**1**  Table summarizing the interactions of hyaluronic acid binding protein 4 and serpin mRNA binding protein 1 with proteins related to the hormones progesterone and estradiolUBR5EIF2B2FOSPGRMC1ESR2MDM2NEDD4ESR1PKCp53
Genes (9): EIF2B2, ESR1, ESR2, FOS, MDM2, NEDD4, PGRMC1, PRRT2, UBR5
